Paper: PMC9346116
Source: Rummagene, which extracts columns of genes from supplementary tables. Genes are given as human symbols even where the study used another organism, and not in the table's order.

Column: 41467_2022_31866_MOESM13_ESM.xlsx-10_1_MTB_recommendations-Unnamed_17
Caption: were the most common basket used for recommendations (47/164, Fig. 4a and Supplementary Data **10**)  Supplementary Data 10
Genes (78): ADCY3, ADCY8, AGK, ALK, APC, AR, ARAF, ARID1A, ATM, ATR, ATRX, BAP1, BICC1, BRAF, BRCA1, BRCA2, CD274, CDK5, CDK6, CDKN2A, CDKN2B, CHEK1, CLIP1, CTLA4, DENND11, EGFR, EML4, ERBB2, ERBB3, ERCC4, ERCC5, ESR1, FANCB, FANCC, FANCD2, FANCF, FANCG, FANCM, FBXW7, FGF3, FGFR1, FGFR2, FGFR3, FGFR4, FLT3, GNAQ, HDAC2, IDH1, IDH2, KDR, KRAS, LAG3, MAP3K1, MLH3, MMUT, MRE11, NF1, NOL4, NRG1, PARP3, PDCD1LG2, PIGV, PIK3CA, PTCH1, PTEN, RAD18, RAD51B, RAD54L, RPA1, RPTOR, SETD2, SMARCC1, SORBS1, STK11, TSC1, UTP6, WAC, XRCC3

Column: 41467_2022_31866_MOESM13_ESM.xlsx-10_1_MTB_recommendations-Unnamed_35
Caption: were the most common basket used for recommendations (47/164, Fig. 4a and Supplementary Data **10**)  Supplementary Data 10
Genes (63): ADCY3, ADCY8, AKT3, ALK, ARAF, ARID1A, ATM, ATR, BAP1, BRAF, BRCA1, BRCA2, BRIP1, CDK1, CDK4, CDK6, CDKN2A, CDKN2B, CHEK1, CHFR, ERBB2, ERBB3, ERBB4, ERCC5, EZR, FANCA, FANCC, FANCD2, FGF3, FGF4, FGFR2, FGFR3, FGFR4, GNAS, HDAC2, HMGB3, IDH1, IDH2, IWS1, KRAS, MAP2K1, MAP3K2, MDM2, MET, MRE11, MYC, NF1, NOTCH1, NOTCH2, PALB2, PDGFRA, PDGFRB, PIGV, PIK3CA, PTEN, RAD51, RAP1B, RASA1, RPA1, SETD2, SMAD4, STK11, VEGFA

Column: 41467_2022_31866_MOESM13_ESM.xlsx-10_1_MTB_recommendations-Unnamed_53
Caption: were the most common basket used for recommendations (47/164, Fig. 4a and Supplementary Data **10**)  Supplementary Data 10
Genes (63): ADCY3, ADCY8, AGK, ARID1A, ARID1B, ARID2, ATM, BAP1, BRAF, CCND1, CD274, CDKN2A, CDKN2B, CHEK1, CHEK2, CHFR, CTAG1B, DENND11, EPHA3, ERBB3, ERCC1, ERCC2, FANCA, FANCD2, FANCG, FGF3, FGF4, FGFR1, FGFR2, FGFR4, FOXA1, IDH1, IWS1, KRAS, LIG1, MAGEA3, MAP3K14, MAP3K2, MET, MLH3, MRE11, MYC, NBN, NF1, NF2, NRG1, PALB2, PARP2, PBRM1, PDGFA, PIK3CA, RAD51, RAD51B, RAD54B, RAD54L, RPA1, SRC, STK11, TPTE, TSSK3, VEGFA, XRCC2, XRCC3

Column: 41467_2022_31866_MOESM21_ESM.xlsx-18_1_HRDgenes-Supplementary_Data_18_1_HRD_related_genes_defined_by_Mateo_et_al_NEJM_2015
Caption: (SNV, indel and fusion of high confidence) in genes related to HRD75 (Supplementary Data **18**)  Supplementary Data 18
Genes (12): ATM, BRCA1, BRCA2, CHEK2, ERCC3, FANCA, HDAC2, MLH3, MRE11, NBN, PALB2, RAD51

Column: 41467_2022_31866_MOESM24_ESM.xlsx-Fig_3-gene2
Genes (6): BICC1, CLIP1, NOL4, NUTM1, SORBS1, WAC

Column: 41467_2022_31866_MOESM7_ESM.xlsx-4_1_germline_variants-Unnamed_2
Caption: variants in all 70 patients revealed five pathogenic or likely pathogenic variants (Supplementary Data **4**)  Supplementary Data 4
Genes (54): AIP, AKT1, ALK, APC, ATM, BAP1, BARD1, BLM, BMPR1A, BRCA1, BRIP1, CBL, CDKN1C, CDKN2A, CHEK2, CREBBP, CYLD, ERCC3, ERCC4, ERCC5, EXT1, EZH2, FANCA, FANCB, FANCC, FANCD2, FH, FLCN, GATA2, HPS1, HRAS, KIT, MEN1, MET, MSH2, MSH6, NBN, NF1, PALB2, PMS2, POLD1, POLE, PTCH1, RAD51C, RAD51D, RECQL4, RET, RHBDF2, SDHD, SLX4, SMARCA4, TSC1, TSC2, XPC

Column: 41467_2022_31866_MOESM7_ESM.xlsx-4_2_germline_genes-Supplementary_Data_4_2_Cancer_predisposition_genes_that_were_used_for_rare_variant_filtering
Caption: variants in all 70 patients revealed five pathogenic or likely pathogenic variants (Supplementary Data **4**)  Supplementary Data 4
Genes (101): AIP, AKT1, ALK, APC, ATM, BAP1, BARD1, BLM, BMPR1A, BRCA1, BRCA2, BRIP1, BUB1B, CBL, CDC73, CDH1, CDK4, CDKN1B, CDKN1C, CDKN2A, CHEK2, CREBBP, CYLD, DDB2, DICER1, DIS3L2, EPCAM, ERCC2, ERCC3, ERCC4, ERCC5, EXT1, EXT2, EZH2, FANCA, FANCB, FANCC, FANCD2, FANCE, FANCF, FANCG, FANCI, FANCL, FH, FLCN, GATA2, GPC3, HPS1, HRAS, KIT, MAX, MEN1, MET, MLH1, MSH2, MSH6, MUTYH, NBN, NF1, NF2, NSD1, PALB2, PDGFRA, PHOX2B, PIK3CA, PIK3R1, PMS2, POLD1, POLE, PRKAR1A, PTCH1, PTEN, RAD51C, RAD51D, RB1, RECQL4, RET, RHBDF2, RUNX1, SBDS, SDHA, SDHAF2, SDHB, SDHC, SDHD, SLX4, SMAD4, SMARCA4, SMARCB1, STK11, SUFU, TMEM127, TP53, TSC1, TSC2, VHL, WRN, WT1, XPA, XPC, XRCC2

Column: 41467_2022_31866_MOESM6_ESM.xlsx-3_specific_fusions-Unnamed_1
Caption: sequence, 0 to 1418 non-silent point mutations (SNVs, median = 42.5) and 0 to **3**  Supplementary Data 3
Genes (12): AGK, ARHGAP26, CLDN18, DENND11, EML4, EWSR1, EZR, FGFR2, ITSN1, MKRN1, MXI1, SLC37A3

Column: 41467_2022_31866_MOESM6_ESM.xlsx-3_specific_fusions-Unnamed_2
Caption: sequence, 0 to 1418 non-silent point mutations (SNVs, median = 42.5) and 0 to **3**  Supplementary Data 3
Genes (11): ALK, ARHGAP26, BICC1, BRAF, CLIP1, ERBB4, NOL4, NUTM1, SORBS1, WAC, WT1
